Paper: PMC4802093
Source: Rummagene, which extracts columns of genes from supplementary tables. Genes are given as human symbols even where the study used another organism, and not in the table's order.

Column: fpls-07-00301.nxml--Unnamed_0
Caption: identified Arabidopsis GPX1-8 gene sequences (Figure 3). These sequences were: AT2G25080.1 (GPX1), AT2G31570.1 (GPX2), AT2G**4**  Structural overlap (%)/RMSD values in superposed Arabidopsis glutathione peroxidases (GPXs)GPX1GPX2GPX3GPX4GPX5GPX6GPX7GPX8
Genes (8): GPX1 GPX2 GPX3 GPX4 GPX5 GPX6 GPX7 GPX8
